Paper: PMC10755363
Source: Rummagene, which extracts columns of genes from supplementary tables. Genes are given as human symbols even where the study used another organism, and not in the table's order.

Column: mmc4.xlsx-Kinase_activity_score-Kinase
Caption: WT. DEGs, differentially expressed genes; DEPs differentially expressed proteins. See also Tables S4 and **S5**  Table S5. Quantified phosphorylation sites and kinase activity prediction, related to Figures 6 and 7
Genes (14): ARAF, BRAF, CDK16, CDK20, CDK5, CDK8, CDK9, MAPK3, MAPK8, PDK2, PHKG1, PRKCG, RAF1, STK11

Column: mmc4.xlsx-KSEA_results-NAME
Genes (164): AKT2, AKT3, ARAF, ATM, AURKA, BRAF, BRSK1, BRSK2, CAMK1D, CAMK2D, CAMK2G, CAMKV, CDC42BPG, CDK10, CDK11A, CDK12, CDK14, CDK15, CDK16, CDK17, CDK2, CDK20, CDK4, CDK5, CDK6, CDK7, CDK8, CDK9, CDKL1, CDKL2, CDKL4, CDKL5, CHEK1, CHEK2, CILK1, CIT, CLK2, CLK3, CLK4, CSNK2A2, DAPK1, DAPK2, DAPK3, DCLK1, DCLK2, DCLK3, DYRK1A, DYRK1B, DYRK2, DYRK3, DYRK4, EIF2AK2, EIF2AK3, GCK, GRK2, GRK3, GSK3A, GSK3B, HIPK2, HIPK4, ILK, IRAK1, IRAK4, LATS1, LATS2, MAK, MAP2K3, MAP2K4, MAP2K5, MAP2K6, MAP2K7, MAP3K1, MAP3K10, MAP3K11, MAP3K13, MAP3K20, MAP3K21, MAP3K3, MAP3K6, MAP4K1, MAP4K5, MAPK1, MAPK15, MAPK3, MAPK7, MAPK8, MAPKAPK2, MAPKAPK3, MAPKAPK5, MARK4, MAST1, MAST3, MAST4, MKNK2, MOK, MST1, NIM1K, NLK, NRK, NUAK1, NUAK2, OSR1, PAK1, PAK2, PAK4, PAK5, PAK6, PASK, PDK1, PDK2, PHKG1, PIM2, PIM3, PKD1, PKD2, PKN1, PLK1, PLK2, PLK4, PLK5, PRKACA, PRKACB, PRKCB, PRKCD, PRKCE, PRKCG, PRKG1, PRKG2, PRKX, PSKH1, RAF1, ROCK1, ROCK2, RPS6KA1, RPS6KA3, RPS6KA5, RPS6KC1, RPS6KL1, RSKR, SGK1, SGK2, SGK3, SIK2, SIK3, SLK, SPEG, SRPK1, SRPK2, SRPK3, STK11, STK17B, STK24, STK26, STK3, STK32B, STK32C, STK33, TAOK2, TSSK3, TSSK4, TSSK6, TTBK1, VRK2, VRK3
